Paper: PMC6217789
Source: Rummagene, which extracts columns of genes from supplementary tables. Genes are given as human symbols even where the study used another organism, and not in the table's order.

Column: 40104_2018_293_MOESM1_ESM.docx-0-Name
Caption: RNA extraction and real-time qPCR was performed as previously described [2**1**]  Accession number, primer sequence and product size of genes evaluated1. (DOCX 24 kb)
Genes (44): ACTB, CAD, CCNB1, CCND1, CCND2, CCND3, CDK1, CDK4, CS, DLL1, DLL3, DLL4, DLST, GLUD1, GLUL, GOT1, GOT2, GPT, GPT2, IDH1, IDH2, JAG1, JAG2, LDHB, LIPE, MKI67, NOTCH1, NOTCH2, NOTCH3, NOTCH4, OGDH, OGDHL, PKLR, PNPLA2, PPAT, PSAT1, SLC1A1, SLC1A3, SLC1A5, SLC2A4, TBP, VAMP2, VAMP3, VAMP8
